Paper: PMC11568168
Gene lists read by software from the paper's tables and supplementary files (Rummagene). Names were converted to human gene symbols, whatever the organism studied; row order is not kept.

Column: 41598_2024_79607_MOESM1_ESM.tsv--Gene_symbol
Genes (865): AAK1 ABCB1 ABCC6 ABI3 ABI3BP ACER2 ACKR1 ACLY ADCK5 AGO2 AGR2 AGT AHR AKAP4 AKR1B1 AKT1 AKT1S1 AKT3 AKTIP ALDH2 ALDOA ALKBH3 ALOX15B ANAPC1 ANLN ANXA5 APEX1 AR ARF1 ARG2 ARID1A ARID1B ARID3A ARID4B ARPC1B ARRB1 ASAH1 ASF1A ASPH ASXL2 ATF3 ATF6 ATF7IP ATG10 ATG12 ATG16L1 ATG4D ATG5 ATG7 ATM ATP6V0A2 ATP6V0C ATR ATRAID ATRX ATXN10 AURKA AURKB AXL BAG3 BAP1 BAZ1A BCL11B BCL2 BCL2L1 BCL2L2 BCL3 BCL6 BCLAF1 BECN1 BHLHE40 BIN1 BIRC5 BLK BLVRA BMI1 BMP4 BMPR2 BMS1 BNIP3L BRAF BRCA1 BRD4 BRD7 BRIP1 BTG1 BTG2 BTG3 BUB1 BUB1B CALR CAPNS1 CARF CARM1 CASP2 CAV1 CAVIN1 CBS CBX5 CBX7 CBX8 CCL2 CCN2 CCN6 CCNA2 CCNB1 CCND1 CCND3 CD28 CD34 CD40LG CD82 CDC25A CDC45 CDC6 CDC7 CDCA2 CDCA4 CDH1 CDK1 CDK18 CDK2 CDK2AP1 CDK4 CDK5 CDK5R1 CDK6 CDKN1A CDKN1B CDKN1C CDKN2A CDKN2AIP CDKN2B CEACAM1 CEBPB CEBPG CENPA CHAF1B CHD5 CHEK1 CHEK2 CHUK CIP2A CIT CKAP2 CKB CLCA2 CLPP CLSPN CLU CNOT6 CNOT6L COX5B CPEB1 CPT1C CREG1 CRISPLD2 CSNK1A1 CSNK2A1 CTH CTNNAL1 CTNNB1 CTSB CTSD CUL4B CUX1 CXCL1 CXCR2 CYB5R3 CYBB CYP26A1 DAO DDAH2 DDB1 DDB2 DDIT4 DEK DEPTOR DGCR8 DHCR24 DHRS2 DHX9 DICER1 DIDO1 DIRAS3 DKC1 DLC1 DMTF1 DNMT1 DNMT3A DNMT3B DOT1L DPP4 DPY30 DTL DUSP1 DUSP16 DUSP21 DUSP3 DUSP6 DYRK1A E2F1 E2F3 E2F7 ECT2 EEF1E1 EGFR EGLN1 EGR2 EHF EHMT2 EID3 EIF2AK2 EIF2AK3 EIF4E EIF4EBP1 EIF4G2 ELAVL1 ELOA ENDOG ENG ENO1 ENTPD7 EP300 EPAS1 EPHA3 EPHA5 EPOR ERBB2 ERCC1 ERRFI1 ERVW-1 ESPL1 ESR1 ESRRB ETS1 ETS2 ETV6 EWSR1 EZH2 FANCD2 FASN FASTK FBXO22 FBXO31 FBXO4 FBXO5 FBXW11 FDPS FERMT1 FERMT2 FGF21 FGFR1 FGFR2 FGFR3 FIS1 FLT1 FNTB FOS FOXA1 FOXD1 FOXM1 FOXO1 FOXO3 FOXO4 FOXP1 FOXP3 FOXQ1 FSCN1 FXN FXR1 G6PD GADD45G GAPDH GATA4 GDF15 GEMIN2 GGCT GJA1 GKN1 GLI1 GMNN GMPS GNG11 GNMT GPC3 GRIK2 GRK4 GRK6 GRN GRPR GRSF1 GSK3A GSK3B GTSE1 HAS1 HAUS4 HBP1 HDAC1 HDAC2 HDAC3 HDAC4 HDAC7 HELLS HEPACAM HIF1A HIPK2 HIRA HIVEP1 HJURP HK3 HMGA1 HMGA2 HMGB1 HMGB2 HMGB3 HMGCR HNRNPA1 HNRNPA3 HNRNPAB HNRNPC HNRNPD HOPX HOXA9 HRAS HS2ST1 HSF1 HSP90AA1 HSP90AB1 HSPA1A HSPA2 HSPA5 HSPA9 HSPB1 HTRA1 HYOU1 ID1 IFI16 IFNG IGFBP1 IGFBP3 IGFBP5 IGFBP7 IKBKG IL1A IL1R1 IL1RN IL24 IL6 ILF3 ILK IMMT INCENP ING1 ING2 ING5 INPP4B IRAK4 IRF1 IRF3 IRF5 IRF7 ITGB3 ITGB4 ITPK1 ITPKB ITPR1 ITPR2 ITPR3 ITSN2 JAK2 JPT1 JUN JUNB KAT5 KCNA1 KCNJ12 KDM1A KDM2B KDM4A KDM4C KDM5B KDM6B KDR KEAP1 KIF11 KIF20A KIF2C KIFC1 KL KLF4 KNDC1 KRT19 KSR2 LAMP2 LATS1 LATS2 LAYN LBR LCN2 LEO1 LGALS3 LIMA1 LIMK1 LIN52 LIN54 LIN9 LMNA LMNB1 LOX LOXL2 LPAR1 LPAR3 LRRK2 LY6D MAD1L1 MAD2L1 MAEL MAF MAGEA2 MAGOHB MAP2K1 MAP2K2 MAP2K3 MAP2K6 MAP2K7 MAP3K14 MAP3K5 MAP3K6 MAP3K7 MAP4K1 MAPK1 MAPK12 MAPK14 MAPK9 MAPKAPK5 MARCHF5 MARCKS MAST1 MATK MAVS MCAM MCL1 MCM3AP MCM7 MCRS1 MCU MDC1 MDH1 MDK MDM2 MDP1 ME1 ME2 MECP2 MED12 MEF2A MEIS2 MEN1 MEOX1 MET METTL14 MIF MINK1 MITF MKRN1 MME MMP7 MMP9 MNX1 MOB3A MORC3 MORF4L1 MOS MRTFA MRTFB MSN MST1 MT1G MTDH MTHFD2 MTOR MUC4 MUS81 MVK MVP MXD4 MYBBP1A MYBL2 MYC MYCN MYD88 MYLK NACC1 NADK NAMPT NANOG NBN NBR1 NCAPG2 NCAPH2 NDRG1 NDST2 NEDD4 NEK1 NEK2 NEK4 NEK6 NEK9 NF1 NF2 NFE2L2 NFKB2 NFKBIA NHEJ1 NINJ1 NIPA2 NLK NLRX1 NOLC1 NOTCH1 NOTCH3 NOX1 NOX4 NPM1 NQO1 NR1H2 NR2E1 NRAS NRF1 NRSN2 NSUN2 NTN4 NUAK1 NUAK2 NUDT5 NUTF2 OGG1 OGT OPA1 ORAI1 ORC1 OTX2 OXTR P2RY14 P3H1 PAK2 PAK4 PAPSS2 PARK7 PARP1 PATZ1 PAX8 PBRM1 PCGF2 PDCD10 PDCD11 PDCD4 PDGFB PDIK1L PDPK1 PDZD2 PEA15 PEBP1 PELP1 PES1 PEX19 PGR PHB1 PHB2 PHGDH PI4KB PIK3C2A PIK3CA PIK3R5 PIM1 PIN1 PINK1 PINX1 PIR PITX1 PLA2G2A PLA2R1 PLD2 PLK1 PML PMVK PNPT1 PON1 POT1 POU3F1 POU5F1 PPARG PPARGC1A PPIB PPM1B PPM1D PPP1R13B PPP2R1A PPP2R5A PRKAA2 PRKCD PRKCH PRKD1 PRKD2 PRKDC PRKN PRMT1 PRMT6 PRODH PROX1 PRPF19 PSMA2 PSMA5 PSMB1 PSMB5 PSMD14 PTEN PTGS2 PTK2 PTPN1 PTPN6 PTTG1 PURB PYGL RACGAP1 RACK1 RAD21 RAD23B RAD51C RAF1 RAN RANBP9 RAP1GAP RAPGEF4 RARB RASSF1 RASSF4 RASSF5 RB1 RBBP4 RBL1 RBL2 RBM38 RBM39 RBP1 RBP2 RBPJ RBX1 RCC1 RECK RECQL4 RELA RELB RHOA RNASEH2A RNASEH2B RNASEL ROMO1 RPL11 RPS14 RPS6KB1 RPS9 RPTOR RRAD RRAS2 RRM1 RRM2 RRM2B RRP8 RTN4 RUNX1 RUVBL2 S100A6 SALL1 SAMHD1 SAT2 SDC1 SELENBP1 SELENOH SENP1 SENP7 SERPINB2 SERPINE1 SETD1A SFN SFRP1 SGK1 SIAH1 SIK1 SIN3B SIRT1 SIRT2 SIRT3 SIRT6 SIRT7 SIX1 SIX6 SKP2 SLC13A3 SLC16A7 SLC25A5 SLC31A2 SLC52A1 SLC5A2 SMAD1 SMAD2 SMAD3 SMAD5 SMAD6 SMARCA2 SMARCA4 SMARCB1 SMARCD1 SMC1A SMC2 SMG1 SMURF2 SNAI1 SOCS1 SOD1 SOD2 SORBS2 SOX1 SOX2 SOX4 SOX5 SP1 SPAG9 SPARC SPHK1 SPI1 SPIN1 SPOP SRC SREBF1 SRF SRSF1 SRSF2 SRSF3 SSX2 STAG2 STAT1 STAT3 STAT5A STAT5B STAT6 STIM1 STK32C STK4 STK40 STN1 STUB1 SUMO2 SUMO3 SUPT5H SUV39H1 SUZ12 SYK SYT1 SYT7 TACC3 TAGLN TBK1 TBPL1 TBX2 TBX3 TEAD1 TEAD4 TERF2 TERT TFDP1 TFG TGFB1I1 TGFB2 TGFBI TGFBR1 TGFBR2 THRB TIGAR TIMELESS TLR10 TLR2 TLR3 TLR4 TLR8 TMEM9B TNFSF13 TNFSF15 TOM1 TOP1 TOP3A TOPBP1 TP53 TP53BP1 TP53BP2 TP53I3 TP53INP1 TP63 TPP1 TPR TPX2 TRA2B TRDMT1 TRIM28 TRPM7 TRPM8 TRRAP TSC22D1 TTK TWIST1 TWIST2 TXN TXNIP TYK2 TYMS UBE2C UBE2I UBE2N UBE2V1 UBE2V2 UBE3A UBTD1 UHRF1 ULK3 USP1 USP28 UTP6 VCAN VDR VEGFA VENTX WEE1 WIF1 WIPI1 WNT16 WNT2 WNT5A WNT7B WRN WSB1 WT1 WWP1 XAF1 XIAP XPC XPO1 YAP1 YBX1 YEATS4 YPEL3 YWHAB YWHAZ YY1 ZCCHC10 ZDHHC3 ZEB1 ZFP36 ZFX ZMAT3 ZMPSTE24 ZMYND11 ZNF148 ZNF207 ZNF217

Column: 41598_2024_79607_MOESM3_ESM.xls-11-E2F1
Genes (414): AADAT ABI3 ABL1 ACD ACMSD ADCY3 ADRA1A AFMID AGO1 AGO3 AGO4 AHR AKT3 ALDOC ALOX12 ALOX15 ALOX15B ALOX5 ALOX5AP ANAPC1 ANAPC10 ANAPC11 ANAPC15 ANAPC16 ANAPC2 ANAPC4 ANAPC5 ANAPC7 ARG2 ARK2C ASAH1 ASF1A ATM ATR AVPR1A AVPR1B B2M BCL2 BCL6 BGLAP BMAL1 BMI1 BMPR1A BRAF BRCA2 CABIN1 CALR CBX2 CBX4 CBX6 CBX8 CCL27 CCNA1 CCNA2 CCNE1 CCNE2 CDC16 CDC23 CDC26 CDC27 CDK1 CDK2 CDK4 CDK6 CDKN1A CDKN1B CDKN2A CDKN2B CDKN2C CDKN2D CEBPB CERS2 CERS4 CGAS CHEK1 CHEK2 CISD2 CITED2 COMP COQ7 CRYAB CTC1 CXCL8 CYSLTR1 DDC DEGS1 DNAJA3 E2F2 E2F3 ECRG4 EDN1 EDNRA EED EEF1E1 EHMT1 EHMT2 EIF2AK1 EIF2AK4 ELAVL1 ENO1 EP400 ERCC1 ERF ETS1 ETS2 EZH2 FBXO5 FH FOS FOXM1 FOXO1 FZR1 G6PD GAPDH GBA1 GHRHR GLB1 GNA11 GNA12 GNA13 GNAI1 GNAQ GNAS GOT1 GOT2 H1-0 H1-1 H1-2 H1-3 H1-4 H1-5 H2AB1 H2AC14 H2AC20 H2AC4 H2AC6 H2AC7 H2AC8 H2AJ H2AX H2AZ1 H2AZ2 H2BC1 H2BC10 H2BC11 H2BC12 H2BC12L H2BC13 H2BC14 H2BC15 H2BC17 H2BC21 H2BC26 H2BC3 H2BC4 H2BC5 H2BC6 H2BC7 H2BC8 H2BC9 H3-3A H3-3B H3-4 H3C1 H3C10 H3C11 H3C12 H3C13 H3C14 H3C15 H3C2 H3C3 H3C4 H3C6 H3C7 H3C8 H4C1 H4C11 H4C12 H4C13 H4C14 H4C15 H4C2 H4C3 H4C4 H4C5 H4C6 H4C8 H4C9 HAAO HELT HIRA HK1 HLA-G HMGA1 HMGA2 HRAS HYAL2 ID1 ID2 IDE IDO1 IDO2 IFNB1 IFNG IGF1R IGFBP5 IGFBP7 IL1A IL1B IL1R2 IL6 ING2 INHBB INPP5D JUN KAT5 KAT6A KDM6B KDSR KIR2DL4 KLF5 KMO KYNU LDHA LEP LIMS1 LMNA LMNB1 LRRK2 LTA4H LTC4S MAGEA2 MAGEA2B MAP2K1 MAP2K3 MAP2K4 MAP2K6 MAP2K7 MAP3K3 MAP3K5 MAP4K4 MAPK1 MAPK10 MAPK11 MAPK14 MAPK3 MAPK7 MAPK8 MAPK9 MAPKAPK2 MAPKAPK3 MAPKAPK5 MARCHF5 MDH1 MDH2 MDM2 MDM4 ME1 ME2 MIF MINK1 MME MNT MORC3 MOV10 MRE11 MSH2 MSH6 MTOR NAMPT NBN NEK4 NEK6 NF1 NFKB1 NMNAT2 NOS1 NOX4 NPM1 NR5A1 NSMCE2 NUAK1 NUP62 OPA1 PARP1 PAWR PDCD4 PDHA1 PDK1 PDP2 PGK1 PHC1 PHC2 PHC3 PKM PLA2G4A PLA2R1 PLCB1 PLK2 PML PNPT1 POT1 PRDM2 PRELP PRKAA1 PRKCA PRKCB PRKCD PRMT6 PRXL2B PTEN PTGDS PTGER1 PTGER2 PTGER3 PTGER4 PTGES PTGIS PTGS1 PTGS2 QPRT RAD50 RAD54B RAD54L RB1 RBBP4 RBBP7 RBL1 RELA RING1 RNF2 ROMO1 RPP38 RPS27A RPS6KA1 RPS6KA2 RPS6KA3 RSL1D1 RWDD1 S1PR1 S1PR2 S1PR5 SCMH1 SCO2 SEC63 SERP1 SERPINE1 SGMS2 SGPP1 SIRT1 SIRT2 SIRT3 SIRT5 SLC1A2 SLC2A1 SLC2A4 SLC30A10 SMC5 SMC6 SMPD3 SOD1 SP1 SPHK1 SPI1 SPTLC1 SRF STAT3 SUZ12 TBX2 TBX3 TBXAS1 TDO2 TERF1 TERF2 TERF2IP TERT TFCP2L1 TFDP1 TFDP2 TH TINF2 TLR4 TNF TNIK TNRC6A TNRC6B TNRC6C TP53 TP63 TREX1 TWIST1 TXN UBA52 UBB UBC UBE2C UBE2D1 UBE2E1 UBE2S UBN1 UGCG ULK3 VASH1 VENTX WNT1 WNT16 WRN YBX1 YPEL3 ZKSCAN3 ZMIZ1 ZMPSTE24 ZNF277

Column: 41598_2024_79607_MOESM6_ESM.docx-1-Gene
Genes (6): FOS IFNG IGFBP5 ME1 MME TWIST1

Column: 41598_2024_79607_MOESM7_ESM.xlsx-UC-1-TWIST1; 41598_2024_79607_MOESM7_ESM.xlsx-UC-2-TWIST1; 41598_2024_79607_MOESM7_ESM.xlsx-UC-3-TWIST1; 41598_2024_79607_MOESM7_ESM.xlsx-UC-4-TWIST1; 41598_2024_79607_MOESM7_ESM.xlsx-UC-5-TWIST1; and 10 more
Genes (6): FOS GAPDH IFNG IGFBP5 ME1 MME
